Paper: PMC8350897
Gene lists read by software from the paper's tables and supplementary files (Rummagene). Names were converted to human gene symbols, whatever the organism studied; row order is not kept.

Column: EMMM-13-e12881-s004.xlsx-Data_source_1-Unnamed_27
Caption: subparts (3–6 per patient), buffy coat, CSF, plasma, and urine (Fig 1 and Table **EV1**)  Dataset EV1  Click here for additional data file
Genes (2354): AAAS, AADACL3, AAK1, AARS1, ABCA1, ABCA10, ABCA13, ABCA2, ABCA3, ABCA4, ABCA5, ABCA9, ABCB4, ABCB5, ABCC10, ABCC9, ABCD1, ABCG8, ABHD14A, ABHD17B, ABLIM1, ACACA, ACADM, ACAN, ACAP3, ACBD3, ACE, ACIN1, ACOT2, ACOX1, ACP3, ACSL5, ACSL6, ACTB, ACTR3, ADA, ADAD1, ADAM11, ADAM17, ADAM21, ADAM28, ADAMTS10, ADAMTS13, ADAMTS19, ADAMTS2, ADAMTS20, ADAMTS3, ADAMTS6, ADAMTS7, ADAMTSL1, ADAMTSL5, ADAT2, ADAT3, ADCY10, ADCY6, ADCYAP1R1, ADD2, ADGRB2, ADGRF5, ADGRG4, ADGRG5, ADGRL3, ADGRV1, ADH1B, ADH1C, ADHFE1, ADM5, ADNP2, ADPRS, ADRA2A, ADRB2, ADRB3, ADSS1, AEBP1, AFF1, AFF2, AFG2A, AFG3L2, AGA, AGGF1, AGO1, AGO4, AGR2, AGRN, AGTR2, AGXT2, AHCYL1, AHNAK, AHNAK2, AHRR, AIRE, AK2, AK5, AK9, AKAP11, AKAP8, AKAP9, AKNAD1, AKR1A1, AKR1B15, AKR1C1, AKR1C8, AKT3, AKTIP, ALAS1, ALDH3B1, ALDH3B2, ALDH4A1, ALDH8A1, ALG1, ALG2, ALKBH3, ALOX5AP, ALPG, ALPK1, ALPP, AMELX, AMMECR1, AMT, ANAPC2, ANGEL2, ANK2, ANKIB1, ANKLE1, ANKRD11, ANKRD13C, ANKRD18A, ANKRD23, ANKRD24, ANKRD28, ANKRD30B, ANKRD36B, ANKRD36C, ANKRD44, ANO1, ANO9, ANOS1, ANPEP, AOPEP, AP1G1, AP1G2, AP1S2, APC, APCDD1, APEH, API5, APIP, APLNR, APOBEC3A, APOL1, APP, APTX, AQP10, AR, ARAP3, ARF5, ARFGEF2, ARG1, ARHGAP1, ARHGAP12, ARHGAP21, ARHGAP23, ARHGAP29, ARHGAP31, ARHGAP36, ARHGAP4, ARHGAP9, ARHGEF1, ARHGEF10, ARHGEF12, ARHGEF2, ARHGEF25, ARHGEF5, ARID3A, ARMC3, ARMCX4, ARMH4, ARRB1, ARRB2, ARSB, ARSD, ASB8, ASCC3, ASH1L, ASH2L, ASL, ASMT, ASPH, ASPM, ASTN2, ASXL3, ATF6B, ATG2A, ATG4D, ATP11A, ATP13A1, ATP13A2, ATP1B4, ATP2B2, ATP2C1, ATP6V0C, ATP8B1, ATP8B3, ATP9A, ATP9B, ATPAF2, ATR, ATRX, ATXN1, ATXN1L, AUTS2, B3GLCT, B3GNT7, B9D2, BACE1, BAG1, BAG6, BAMBI, BANP, BAP1, BAZ2B, BBS7, BBS9, BCL2L15, BICDL1, BICRA, BIN3, BIRC6, BLK, BLNK, BLOC1S6, BLTP2, BLVRA, BMP8B, BMPER, BMS1, BNIP3L, BOD1L1, BOLL, BORA, BORCS5, BPGM, BPIFB2, BPNT2, BRCA1, BRD4, BRPF3, BRSK1, BST2, BTBD1, BTBD7, BTK, BUB1, BUB3, BYSL, C10orf71, C12orf42, C12orf75, C19orf38, C1QBP, C1QTNF5, C20orf173, C22orf15, C2CD3, C2CD4B, C2CD5, C3orf49, C4A, C6, C6orf47, C9, C9orf50, C9orf85, CA14, CABP1, CACNA1D, CACNA1F, CACNA1S, CACNA2D1, CACNA2D4, CACNB1, CADM1, CALCOCO1, CALCR, CAMLG, CAPN1, CAPN11, CAPN13, CAPN14, CAPN2, CAPN3, CAPN8, CAPRIN2, CARMIL3, CARS1, CASP8, CASR, CASS4, CASZ1, CATSPERG, CAVIN2, CBL, CBX2, CBX6, CCDC116, CCDC127, CCDC138, CCDC170, CCDC175, CCDC180, CCDC38, CCDC50, CCDC74B, CCDC81, CCDC83, CCDC85A, CCDC85C, CCDC88C, CCIN, CCNB1, CCNI2, CCR5, CCR9, CCT6A, CD22, CD300LG, CD36, CD3E, CD81, CD84, CD96, CD99, CDAN1, CDC42BPB, CDC42BPG, CDCA2, CDCA5, CDCP1, CDH16, CDH5, CDH8, CDHR2, CDIN1, CDK10, CDKAL1, CDKL3, CDON, CDX2, CEACAM16, CEACAM20, CEBPZ, CELA3B, CELF5, CELSR1, CELSR2, CEMIP, CENATAC, CEP192, CEP350, CEP41, CEP78, CEP97, CES1, CFAP100, CFAP184, CFAP20DC, CFAP251, CFAP276, CFAP36, CFAP43, CFAP44, CFAP54, CFAP57, CFAP65, CFI, CFP, CGNL1, CHD1, CHD6, CHD7, CHD8, CHD9, CHGB, CHIA, CHM, CHMP4B, CHMP5, CHRM2, CHRNA7, CHRNB2, CHRND, CHTF18, CHUK, CIC, CINP, CIROZ, CISH, CKAP5, CLCN1, CLCN7, CLCNKA, CLDN16, CLDN4, CLDND2, CLEC18A, CLIP4, CLMN, CLPTM1, CLRN1, CLSTN1, CLTCL1, CMSS1, CNBD1, CNGB3, CNKSR1, CNMD, CNNM1, CNTN4, CNTNAP2, CNTRL, COCH, COG7, COL11A1, COL11A2, COL13A1, COL15A1, COL16A1, COL17A1, COL18A1, COL19A1, COL1A2, COL20A1, COL21A1, COL25A1, COL2A1, COL4A2, COL4A6, COL5A1, COL5A3, COL6A1, COL9A1, COL9A3, COPS8, CORO1A, CORO7-PAM16, COX10, COX4I2, CP, CPA6, CPAMD8, CPAP, CPED1, CPM, CPNE9, CPSF6, CPZ, CR1, CREB3L4, CRK, CRLF1, CRLF3, CRTC1, CRTC2, CRYBG3, CS, CSMD2, CSN2, CSPP1, CSRNP1, CST9, CT83, CTBP2, CTNNA2, CTNNAL1, CTNND1, CTNND2, CTRB1, CTSG, CTSL, CTTNBP2, CTXN2, CUBN, CUEDC1, CUL7, CUTC, CXCL8, CXCR5, CXorf65, CYB5R2, CYB5R5, CYBC1, CYC1, CYLC1, CYP19A1, CYP26B1, CYP27B1, CYP2D6, CYP4A11, CYP4F22, CYP4F3, CYP4V2, CYP4X1, CYTH3, DAAM1, DAAM2, DAB1, DAB2IP, DBN1, DCAF12L2, DCAF15, DCAKD, DCC, DCD, DCDC1, DCLK2, DCTN4, DCX, DDHD2, DDI1, DDR2, DDX19B, DDX21, DDX24, DDX25, DDX31, DDX46, DDX60, DEK, DENND5A, DENND5B, DEPDC5, DGAT1, DGCR6L, DGKB, DGKK, DGKZ, DHCR7, DHDH, DHODH, DHRS1, DHX30, DHX35, DIAPH1, DICER1, DIP2C, DIPK1A, DISP1, DLC1, DLEC1, DLG1, DLGAP1, DLGAP4, DMD, DMXL1, DNA2, DNAAF1, DNAAF3, DNAH10, DNAH12, DNAH14, DNAH17, DNAH3, DNAH6, DNAI2, DNAI3, DNAJB11, DNAJC13, DNAJC30, DNAJC6, DNASE2, DNM1, DNM2, DNMT3A, DNMT3B, DOCK10, DOCK2, DOCK3, DOCK5, DOCK6, DOCK8, DOP1B, DOT1L, DPM2, DPP10, DPP6, DPP9, DPYD, DPYS, DSC1, DSC2, DSC3, DSG1, DSG3, DSP, DSPP, DST, DTNA, DTWD2, DTX1, DTX2, DUOX2, DUSP3, DYDC2, DYNC1H1, DYNC1I1, DYNC2H1, DYNC2I1, DYNC2I2, DYNC2LI1, DYRK4, E2F6, EARS2, EBF3, ECEL1, ECHDC2, ECM2, ECPAS, EDN2, EDN3, EEF1A1, EEF1B2, EFCAB8, EFCC1, EFEMP2, EFR3B, EGFR, EIF3M, EIF4ENIF1, EIF5AL1, ELAC2, ELF2, ELL2, ELMO1, EMCN, EML4, EMSY, ENDOD1, ENPEP, EP300, EP400, EPB41, EPB41L1, EPB41L4A, EPB41L5, EPC2, EPHA3, EPPK1, EPRS1, ERAP1, ERBB3, ERBB4, ERC1, ERCC3, ERGIC1, ERI2, ERMP1, ERN2, ERP27, ERRFI1, ESPL1, ESPNL, ESR1, ESRP1, ESRRG, ETFA, ETHE1, ETNPPL, EVC2, EVI2B, EVL, EXOC3, EXOC3L4, EXOC6, EYA4, EZR, F11, F8, FA2H, FAAP100, FAAP24, FADS2, FAM168A, FAM169A, FAM227A, FAM228B, FAM53A, FAM76B, FAM90A1, FAM9B, FANCA, FANCB, FANCC, FAT1, FAT2, FAXC, FBF1, FBLN1, FBN2, FBN3, FBXL18, FBXO16, FBXO32, FBXO48, FBXW9, FCAR, FCGBP, FCGR3A, FCGR3B, FCHSD2, FCRL3, FCRL5, FEZF2, FGD6, FGFR1, FGFR2, FGFRL1, FHAD1, FHIP1A, FHL1, FHL2, FLG, FLG2, FLNB, FLNC, FLT1, FMN1, FNBP1, FNBP4, FNDC1, FNDC10, FOXC2, FOXD3, FOXG1, FOXRED1, FPR1, FPR2, FRAS1, FREM2, FRMPD3, FSCN3, FSD2, FSIP2, FSTL1, FSTL5, FTCD, FUBP1, FXR1, FXYD6-FXYD2, FZD1, FZD4, G2E3, G6PC3, GAB1, GAB2, GAB3, GAB4, GABARAPL2, GABRA1, GABRG2, GABRG3, GABRR1, GADD45G, GALC, GALNT11, GALNT12, GALNT15, GALNT16, GALT, GAMT, GARIN1B, GARIN3, GARNL3, GAS1, GBP2, GCLM, GDAP1, GDF10, GDNF, GDPD1, GFM1, GGA3, GGT1, GGT5, GGTLC1, GHRHR, GIGYF2, GIPR, GJA5, GKN1, GLCE, GLG1, GLI1, GLI2, GLP1R, GLS, GLT1D1, GMCL2, GNB3, GNG5, GNL2, GNPAT, GNPTAB, GOLGA4, GOLGA6L10, GOLGA6L6, GOLGB1, GORAB, GORASP2, GPATCH1, GPBAR1, GPM6A, GPR132, GPR137, GPR143, GPR22, GPR32, GPR39, GPR68, GPR75-ASB3, GPR83, GPX5, GREB1L, GRHPR, GRIA3, GRIK1, GRIN2A, GRIN2B, GRK6, GRM8, GRXCR1, GSR, GSS, GSTM5, GSTO1, GTF2F1, GTF2I, GTF3C3, GTF3C5, GUCA1C, GUCY1A2, GUCY2C, GUCY2D, GULP1, GUSB, GXYLT2, GYPE, GYS1, H2BC11, H3-4, H3C4, HACE1, HACL1, HAL, HASPIN, HAUS5, HCAR3, HCFC1R1, HCK, HCN1, HCRT, HDAC4, HDAC8, HDX, HEATR5A, HEATR9, HECW1, HECW2, HELLS, HELZ2, HEPHL1, HERC1, HERC2, HERC6, HFM1, HGD, HGF, HGSNAT, HINFP, HIP1, HIVEP1, HK3, HLA-C, HLA-DQB2, HLA-DRB1, HM13, HMBOX1, HMCN1, HMCN2, HMGCS2, HMSD, HNF1A, HNRNPDL, HOATZ, HOMER1, HOMER2, HOXA13, HOXA6, HOXD8, HPS3, HPS5, HRH2, HRNR, HS2ST1, HS3ST4, HSD17B10, HSD17B4, HSD3B1, HSF2, HSF4, HTR1D, HTR1E, HTR1F, HTR3A, HTT, IBTK, ID4, IDH1, IDH2, IDI1, IFI27, IFIH1, IFRD2, IFT140, IFT172, IFT70A, IFT88, IGF2BP3, IGFN1, IGSF10, IK, IKBIP, IL13RA1, IL17RA, IL31, IL6ST, ILF3, ILK, IMPDH2, ING5, INPP5A, INSC, INSL3, INTU, INVS, IPO7, IQCN, IQGAP1, IQGAP3, IQSEC1, IQUB, IREB2, IRF6, ISOC1, ITGA10, ITGA2, ITGA2B, ITGA9, ITGAE, ITGAM, ITGB3, ITGB4, ITIH5, ITPK1, ITPR1, IZUMO1, IZUMO2, JARID2, JPH3, KASH5, KATNBL1, KATNIP, KBTBD13, KCMF1, KCNA2, KCNA4, KCNB2, KCNE2, KCNIP1, KCNIP4, KCNJ5, KCNMA1, KCNQ2, KCNQ3, KDM3A, KDM3B, KDM6B, KDR, KEL, KHDC3L, KHNYN, KIAA0825, KIAA1210, KIAA1217, KIAA1671, KIAA1958, KIAA2013, KIF1A, KIF20A, KIF21A, KIF21B, KIF2B, KIF4A, KIF4B, KIF5A, KIF5C, KIFAP3, KIFBP, KIR2DL1, KIRREL3, KLF6, KLHL17, KLHL22, KLHL29, KLHL30, KLHL5, KLK4, KLKB1, KLRC1, KMO, KMT2B, KMT2C, KMT5A, KPNA4, KPNA6, KPTN, KREMEN2, KRT25, KRT3, KRT4, KRT85, KRTAP1-3, KRTAP10-11, KRTAP10-4, KRTAP10-6, KRTAP19-3, KRTAP27-1, KRTAP3-2, KRTAP4-7, KRTAP5-11, KRTAP5-3, KRTAP9-1, KRTAP9-2, KRTAP9-6, KRTAP9-7, KTN1, LAMA1, LAMA2, LAMA3, LAMB4, LAMC3, LAMTOR3, LAX1, LCMT2, LCP2, LDB2, LDLR, LEFTY2, LGALS3, LGI4, LGR4, LHX9, LILRA2, LILRA4, LILRA5, LILRA6, LILRB1, LILRB2, LILRB5, LIN37, LIPA, LIPM, LITAF, LLGL2, LMAN2L, LMBR1, LMBRD1, LMLN, LMX1A, LOC102724971, LONRF1, LOXHD1, LPA, LPIN2, LRBA, LRIG1, LRP1, LRP12, LRP2, LRP5, LRRC14B, LRRC4, LRRCC1, LRRFIP2, LRRIQ1, LRRN1, LRRTM4, LRSAM1, LRTM3, LRTOMT, LSM1, LSM6, LSS, LTB4R2, LTBP2, LTBP4, LTK, LTN1, LUC7L3, LVRN, LY75-CD302, LY96, LYVE1, LZIC, MACC1, MACF1, MACO1, MAD2L1BP, MAGEA1, MAGEA6, MAGEA8, MAGEB3, MAGEC1, MAGED1, MAGED2, MAGI2, MAGT1, MAMDC2, MAML2, MAMLD1, MAN1B1, MAN2B1, MANBA, MAP3K12, MAP3K13, MAP3K14, MAP3K15, MAP3K21, MAP3K3, MAP3K8, MAP4, MAP4K5, MAP7D2, MAP7D3, MAPK10, MAPK13, MAPKAPK3, MAPKBP1, MAPRE3, MARCKS, MARCO, MARK4, MAT1A, MATN1, MBD5, MC2R, MC4R, MCCC2, MCF2L2, MCM2, MCM3, MCM3AP, MCM5, MCM8, MCM9, MCTP1, MDFI, ME2, MED12L, MED13L, MED27, MED9, MEGF11, MEGF8, MEPE, MEST, MET, METAP2, METTL8, MEX3B, MFF, MFN1, MFRP, MFSD2A, MFSD2B, MFSD8, MGAM, MICAL3, MICALL1, MICU3, MIER2, MITF, MKLN1, MLH1, MLIP, MLLT1, MLX, MLXIPL, MMAA, MMAB, MMD2, MMP10, MMP3, MMP9, MMRN1, MMS22L, MOB3B, MOCS3, MOGS, MORC1, MOSPD2, MPDU1, MPDZ, MPZL3, MR1, MRGPRG, MRNIP, MROH2B, MROH5, MRPL30, MRPL37, MRPL45, MRPL9, MRPS15, MRPS18B, MRPS27, MRPS5, MS4A7, MSI1, MSN, MSX2, MT-CO1, MT-CO2, MT-CYB, MT-ND2, MT-ND5, MT-ND6, MTA1, MTFR2, MTG1, MTHFD1, MTHFR, MTMR11, MTOR, MTR, MTSS1, MTTP, MUC12, MUC16, MUC17, MUC19, MUC2, MUC21, MUC22, MUC3A, MUC4, MUC5AC, MUSK, MUTYH, MYBPC1, MYF6, MYH11, MYH14, MYH4, MYH8, MYLK, MYO15A, MYO15B, MYO18B, MYO19, MYO1C, MYO1F, MYO1H, MYO3A, MYO3B, MYO5B, MYO7B, MYO9A, MYOCD, MYOM2, MYRF, MYSM1, MYT1L, MZF1, N4BP2, N4BP3, NAALAD2, NAALADL1, NAE1, NALF2, NASP, NAT1, NAT10, NBEA, NBEAL1, NBPF1, NBPF10, NBPF15, NBPF8, NBPF9, NBR1, NCAM2, NCAN, NCBP3, NCKAP1L, NCOA1, NCOA3, NCOR1, NDNF, NDOR1, NDRG1, NDRG4, NDST3, NDUFA9, NDUFAF3, NDUFB2, NDUFS1, NDUFV1, NEB, NEDD4L, NEFH, NEIL1, NEK4, NFATC2, NFATC4, NFKB2, NFKBIA, NFX1, NHS, NID2, NIN, NIPSNAP2, NKAIN1, NKD1, NKG7, NKX2-3, NLGN3, NLN, NLRP11, NLRP12, NLRP5, NLRP6, NME7, NME8, NMUR2, NOC4L, NOD1, NODAL, NOMO1, NOP53, NOS3, NOTCH2, NOTO, NPAP1, NPAS2, NPAS3, NPC1, NPEPPS, NPIPB8, NPR2, NR1D1, NR3C1, NR4A2, NRAP, NRDE2, NRG3, NRXN2, NRXN3, NSD3, NT5C1A, NTN4, NUDT22, NUDT7, NUMA1, NUMBL, NUP133, NUP153, NUP210, NUP88, NUS1, NWD2, NXNL2, NXPE3, NXPH2, NXPH4, NYNRIN, OAS3, OBP2B, OBSCN, OBSL1, OCIAD2, OCRL, ODAD2, OGA, OGG1, OLA1, OLFML2A, OPRL1, OR10D3, OR10P1, OR13D1, OR2A14, OR2L13, OR2L3, OR2M5, OR2T11, OR2V1, OR3A1, OR4A15, OR4D2, OR4F15, OR51B2, OR51D1, OR52E4, OR5H14, OR5T2, OR8G3, OR8S1, OR8U1, OR8U3, OSBP, OSBP2, OSBPL1A, OSGEPL1, OSM, OTOA, OTOF, OTUD1, OTUD5, OVCH2, OVGP1, P2RX1, P2RX5, P2RX6, P2RX7, P2RY10, P2RY4, P4HA3, PABIR2, PABPC3, PACS2, PAGE3, PAH, PAK1, PAK3, PAK5, PALB2, PALLD, PAOX, PAPLN, PAPOLG, PAPSS2, PAQR3, PARD3B, PARP1, PASD1, PASK, PAX3, PCARE, PCBP2, PCBP3, PCDH11X, PCDH17, PCDH7, PCDH8, PCDHA1, PCDHA6, PCDHA9, PCDHB10, PCDHB11, PCDHB13, PCDHB16, PCDHB6, PCDHB8, PCDHGA10, PCDHGA3, PCDHGB1, PCK2, PCMTD1, PCNT, PCNX1, PCNX2, PCNX4, PCOLCE, PCSK2, PCSK6, PDCL2, PDE11A, PDE3A, PDE3B, PDE4DIP, PDE6A, PDE6B, PDE6C, PDGFRB, PDIA5, PDLIM2, PDPR, PDXK, PDZD4, PDZD8, PEAK1, PER3, PEX3, PEX5L, PFKM, PFKP, PFN2, PGAP3, PGAP4, PGGT1B, PGK1, PGM2, PHACTR3, PHC2, PHC3, PHF7, PHGDH, PHKA1, PHKA2, PHLPP2, PI3, PIAS2, PICALM, PIGK, PIGT, PIH1D1, PIK3C2A, PIK3C2B, PIK3CA, PIK3CD, PIKFYVE, PIMREG, PIP4P1, PIP4P2, PIP5K1C, PITPNM3, PIWIL1, PIWIL2, PIWIL3, PKD1, PKD1L1, PKD1L2, PKD1L3, PKD2L2, PKDREJ, PKHD1, PKHD1L1, PKIA, PKM, PKN3, PKP2, PLA2G4F, PLA2G7, PLB1, PLCB1, PLCD3, PLCE1, PLCG2, PLCZ1, PLEKHA3, PLEKHA7, PLEKHG2, PLEKHS1, PLG, PLIN4, PLPP2, PLPPR5, PLS1, PLS3, PLSCR1, PLTP, PLXNA3, PLXNB3, PML, PMS2, PNPLA6, PNPO, PODXL, POGLUT1, POGZ, POLA1, POLD1, POLE, POLG2, POLK, POLQ, POLR2A, POLR2I, POLR2J2, POLR3B, POLR3D, POLRMT, POM121, POMGNT1, POMT2, PON3, POP1, POPDC3, POSTN, POT1, POTEF, POTEH, POU2F2, POU3F4, POU6F2, PPARA, PPEF2, PPFIA1, PPM1G, PPM1H, PPP1R10, PPP1R12A, PPP1R27, PPP1R37, PPTC7, PRAMEF1, PRAMEF10, PRAMEF11, PRDM5, PRDM8, PRH2, PRKAG2, PRKAG3, PRKAR1B, PRKCB, PRKDC, PRKX, PRORP, PROZ, PRPF40B, PRPF8, PRR11, PRR12, PRR21, PRR23B, PRR32, PRR35, PRR7, PRRC2A, PRRC2C, PRSS12, PRSS16, PRSS22, PRSS23, PRSS53, PRSS8, PRUNE2, PSAP, PSD4, PSEN2, PSG4, PSG7, PSG8, PSMB6, PSMC6, PSMD3, PSPH, PTAFR, PTAR1, PTCH1, PTCHD4, PTEN, PTF1A, PTGFRN, PTGS2, PTPA, PTPN6, PTPRC, PTPRD, PTPRF, PTPRG, PTPRH, PTPRM, PTPRQ, PTPRT, PUM1, PUS7L, PVRIG, PXDC1, PXK, PYGB, QPCT, QSER1, R3HCC1, RAB19, RAB2B, RAB33A, RAB3B, RAB3GAP1, RAB40AL, RAB8A, RAB9B, RABGAP1, RAD51D, RAET1G, RAET1L, RAG2, RAI1, RAI14, RAMP3, RANBP2, RANBP9, RANGAP1, RAPGEF1, RAPGEF2, RAPGEF3, RASA3, RASEF, RASGRP2, RASL11B, RB1CC1, RBBP7, RBFOX1, RBL2, RBM19, RBM27, RBM28, RBM41, RBM8A, RBMXL1, RBSN, RCAN3, RCOR1, RCOR3, RDH16, REC114, RECQL, RECQL5, REG3A, REL, RELN, REN, REPIN1, RETN, RETREG1, RFXANK, RGL2, RGL3, RGS14, RGS18, RGS22, RGS7, RHEB, RHOBTB3, RHPN2, RIC8B, RIF1, RIMBP3, RIMS2, RIN2, RLIM, RLN3, RNF13, RNF150, RNF19B, RNF2, RNF213, RNFT1, RNFT2, RO60, ROBO2, ROCK1, ROR1, ROR2, RORA, RORC, RP1L1, RPL23, RPL27A, RPL5, RPLP0, RPS6KA5, RPTN, RRAD, RRBP1, RREB1, RRM2, RRP1B, RRP7A, RSRC1, RSU1, RTL10, RTN4, RWDD4, RXFP2, RXRA, RYR1, RYR2, S100A7, S1PR2, SACK1G, SALL3, SALL4, SAMD14, SAMD4A, SAMD9, SAMD9L, SARDH, SATB2, SAXO5, SBF2, SCARF1, SCCPDH, SCD5, SCFD2, SCML2, SCN10A, SCN1A, SCN4A, SCUBE2, SDHA, SDHAF2, SDK1, SDR39U1, SEC14L1, SEC22B, SEC23B, SEC24A, SEC31A, SEC61G, SEC63, SEH1L, SEMA3E, SEMA4A, SEMA4D, SEMA4G, SEMA5A, SEMA7A, SENP2, SERPINA5, SERPINA6, SERPINB13, SERPINB6, SETD5, SF3A2, SFMBT2, SFN, SGCE, SGSM2, SH3PXD2B, SH3RF3, SHANK2, SHARPIN, SHC3, SHISA2, SHISAL1, SHOX, SI, SIGLEC1, SIGLEC10, SIGLEC16, SIGLEC5, SIK3, SIPA1L3, SIRAL2, SIRPB1, SIRPB2, SIRT3, SKIC3, SKOR1, SLBP, SLC12A1, SLC12A2, SLC12A8, SLC13A1, SLC13A2, SLC15A1, SLC17A2, SLC18A1, SLC18B1, SLC19A2, SLC1A3, SLC22A1, SLC22A12, SLC24A4, SLC25A12, SLC25A14, SLC25A29, SLC26A3, SLC26A6, SLC28A1, SLC28A2, SLC2A7, SLC30A5, SLC30A8, SLC34A3, SLC35G5, SLC39A11, SLC39A4, SLC3A2, SLC41A1, SLC44A4, SLC44A5, SLC46A1, SLC46A3, SLC4A10, SLC4A3, SLC6A16, SLC6A5, SLC6A6, SLC8B1, SLC9A1, SLC9A4, SLC9A7, SLC9A9, SLCO2B1, SLCO5A1, SLFN13, SLFN14, SLFN5, SLIT3, SLK, SLMAP, SLX4, SMAD4, SMAP2, SMC1A, SMC3, SMC5, SMC6, SMCHD1, SMCO2, SMG6, SMG9, SMIM17, SMIM21, SMIM43, SMIM9, SMPD3, SMS, SMTN, SMYD1, SNAP29, SNAP91, SNAPC4, SNED1, SNRNP40, SNTA1, SNX27, SNX7, SOAT1, SOAT2, SORCS2, SORL1, SOX11, SOX13, SP110, SP140L, SP8, SPAG4, SPAM1, SPATA13, SPATA16, SPATA31C2, SPATA32, SPDYE6, SPECC1L, SPEG, SPG11, SPG7, SPIDR, SPMAP2L, SPMIP5, SPMIP7, SPOCK1, SPTB, SPTBN1, SPTBN4, SQLE, SQSTM1, SRC, SREK1IP1, SRGAP2C, SRGAP3, SRP54, SSB, SSBP2, SSH2, ST3GAL4, ST7, STAB2, STAG1, STAG3, STARD13, STARD3NL, STAT2, STAT3, STIM2, STRIP1, SUDS3, SUFU, SUGCT, SUGP1, SUGT1, SUMO4, SUPT16H, SUPT6H, SUPT7L, SUPV3L1, SUSD1, SUZ12, SV2C, SVEP1, SVIL, SYCP1, SYN1, SYNE1, SYNE2, SYNJ1, SYNPO2L, SYP, SYT1, SYT8, SYTL2, SYTL5, SZT2, TACR3, TAFA5, TAP1, TAPBPL, TAPT1, TARS2, TAS2R46, TAT, TATDN2, TBC1D10A, TBC1D10C, TBC1D13, TBC1D19, TBC1D2, TBC1D20, TBC1D22A, TBC1D31, TBC1D3F, TBC1D5, TBCK, TBK1, TBP, TBX18, TBX3, TCAIM, TCEA2, TCEA3, TCF20, TCL1B, TCOF1, TCP11L1, TCTN2, TDP1, TDRD5, TECR, TECTA, TERT, TESK2, TEX10, TEX15, TEX35, TEX55, TF, TFEC, TFPT, TG, TGFB1, TGFBI, TGFBR2, TGIF2, TGM5, TGM6, THEM5, THOC1, THSD1, THSD7B, THY1, TIMD4, TIMM10B, TINAG, TINF2, TK2, TLDC2, TLE3, TLL1, TLN1, TLR1, TLR8, TLX1, TM4SF18, TM6SF1, TM9SF4, TMBIM6, TMC1, TMC5, TMEM120B, TMEM125, TMEM132E, TMEM135, TMEM164, TMEM192, TMEM209, TMEM215, TMEM239, TMEM255B, TMEM26, TMEM44, TMEM67, TMEM79, TMEM94, TMPRSS11D, TMPRSS15, TMPRSS2, TMPRSS6, TMTC1, TMTC2, TNC, TNFRSF10A, TNFRSF10D, TNIK, TNNI2, TNNT1, TNPO3, TNS2, TNS3, TOE1, TOMM70, TOP2A, TOPAZ1, TOPORS, TP53, TPBG, TPCN2, TPGS2, TPH1, TPP2, TPPP3, TPST1, TPTE2, TRABD2B, TRAF1, TRANK1, TRAPPC10, TRAPPC11, TRAPPC4, TRDMT1, TRIM22, TRIM23, TRIM26, TRIM46, TRIM47, TRIM49C, TRIM50, TRIM63, TRIM7, TRIM74, TRIO, TRIP6, TRMT10B, TRMT2A, TRMT9B, TRPC1, TRPC7, TRPM2, TRPM4, TRPV2, TRRAP, TSC1, TSC2, TSKS, TSLIG3A, TSPAN7, TSPEAR, TTBK1, TTBK2, TTC21B, TTC28, TTI2, TTLL4, TTLL5, TTLL6, TTN, TUBA1B, TUBA3C, TUBB3, TUSC3, TYK2, UACA, UBA1, UBAP2L, UBB, UBC, UBE2M, UBE3A, UBE4B, UBQLN1, UBR4, UBR5, UBXN2B, UBXN6, UGCG, UGT2B15, UGT2B17, UNC13D, UNC5A, UNC5B, UNC80, UNC93A, UNG, UPK3B, UQCC1, UQCR11, URB1, URB2, USH2A, USP12, USP16, USP17L30, USP18, USP28, USP35, USP4, USP42, USP54, USP6, UTP14C, UXS1, VAC14, VASH2, VASP, VAT1, VCAN, VCX, VEGFA, VN1R1, VPS13A, VPS13B, VPS13D, VPS33B, VPS37A, VPS37B, VPS37C, VSIG8, VSTM2A, VSTM2B, VSTM5, VWA3A, VWA5B1, VWC2, VWF, VXN, WAPL, WDFY3, WDPCP, WDR1, WDR27, WDR33, WDR43, WDR45B, WDR59, WDR87, WDR88, WDTC1, WIPF3, WNK4, WNT2B, WSCD2, XAB2, XDH, XKR8, XPNPEP3, XPOT, XRCC2, XRN1, YBX1, YEATS2, YIF1A, YME1L1, YTHDC2, ZAP70, ZBTB11, ZBTB42, ZBTB46, ZBTB7C, ZC3H14, ZC3H7B, ZC3H8, ZDHHC1, ZEB1, ZFAT, ZFHX2, ZFP36L2, ZG16B, ZGRF1, ZIC3, ZMYM4, ZMYND10, ZMYND11, ZMYND8, ZNF106, ZNF12, ZNF132, ZNF169, ZNF213, ZNF222, ZNF227, ZNF230, ZNF232, ZNF268, ZNF274, ZNF358, ZNF37A, ZNF418, ZNF423, ZNF451, ZNF468, ZNF469, ZNF485, ZNF514, ZNF526, ZNF560, ZNF563, ZNF568, ZNF586, ZNF595, ZNF596, ZNF599, ZNF614, ZNF623, ZNF644, ZNF660, ZNF671, ZNF675, ZNF676, ZNF70, ZNF707, ZNF724, ZNF729, ZNF730, ZNF736, ZNF740, ZNF750, ZNF772, ZNF780A, ZNF804B, ZNF814, ZNF831, ZNF878, ZNFX1, ZNG1A, ZP3, ZRANB3, ZSCAN23, ZSCAN5A, ZSCAN9, ZSWIM4, ZSWIM8, ZZEF1
